Paper: PMC4159272
Source: Rummagene, which extracts columns of genes from supplementary tables. Genes are given as human symbols even where the study used another organism, and not in the table's order.

Column: pone.0106811.s001.xls-Sheet1-Unnamed_16
Caption: non-synonymous nucleotide variations detected through whole genome sequencing are available as supplementary data file (**Table S1**)  Novel non-synonymous nucleotide variations detected in two affected individuals (DEN12-III2, IV4) through Whole Genome Sequencing. (XLS)  Click here for additional data file
Genes (115): ABCA13 ACAN ADAM7 ADGRF3 AHRR AKAP6 ANKRD31 ANO8 ATP8B3 BARX2 CAPNS2 CDCA7L CFAP45 CLP1 CLTCL1 CNST COL12A1 COL4A1 COL7A1 DIS3 DTHD1 DUSP16 DUSP5 EDA EIF4ENIF1 ELAC2 ELK3 EPB41L3 EPRS1 ESPL1 ETNK1 FAM187B FAM20A FMR1 GCNA GNPTAB GPRIN3 GRXCR1 GUCY1A1 GYS1 HLA-DRB5 HS1BP3 HSH2D HTR3B HYDIN IGSF1 IL20RB ITGA2B JMY KAT6B KRTAP13-2 LAMB3 LRP2BP LRRC74A LZTR1 MAB21L4 MACF1 MAGEB3 MAPK10 MBD5 MMP15 MROH2B MS4A2 MSC MTUS2 MYO15A MYO18B NCAPG2 NOTO OBSCN OGFR OR10G8 OR10S1 OR4S2 ORM2 PABPC1 PCDHGB5 PCOLCE2 PECR PIAS2 PLA2G4A PLXNA3 PRAME PRSS27 PSG3 QSER1 RAD51AP2 REG3A RGL4 RLN2 RPA3 RYR2 SELENOM SEMA4F SEMG2 SLC25A15 SLC25A2 SLC9A9 SP1 SPATA31H1 STK36 STX5 TACR2 THTPA TPBG TSGA13 TTC13 TTN UBQLN3 USP28 VCF2 VWA2 ZKSCAN8 ZNF415 ZNF747
